Paper: PMC8375323
Source: Rummagene, which extracts columns of genes from supplementary tables. Genes are given as human symbols even where the study used another organism, and not in the table's order.

Column: fgene-12-658154.nxml--Gene_symbol
Caption: and mutation only (two cases, 0.18%), while there were no samples showing mRNA upregulation (**Table 1**)  Type and frequency of TIMM17A neighbor gene alterations in breast carcinoma (cBioPortal)ATP5F1BATP5MC1COQ2DNAJC19FXNGRPEL1GRPEL2HSCBHSPA9HSPD1LCLAT1LDHDPAM16PMPCAPMPCBSLC25A4SLC25A6TAZTIMM10TIMM10BTIMM17ATIMM17BTIMM21TIMM22TIMM50TIMM9
Genes (25): TIMM22, PAM16, HSCB, PMPCB, TIMM17B, TIMM10, LCLAT1, ATP5MC1, GRPEL2, HSPD1, TIMM50, ATP5F1B, SLC25A4, GRPEL1, SLC25A6, TIMM9, TIMM17A, TIMM21, DNAJC19, HSPA9, PMPCA, TIMM10B, COQ2, FXN, LDHD
